Paper: PMC12744831
Gene lists read by software from the paper's tables and supplementary files (Rummagene). Names were converted to human gene symbols, whatever the organism studied; row order is not kept.

Column: mmc2.csv--gene
Genes (453): ZC3H8 ZHX3 ATF3 HIC2 ZNF3 PKNOX1 ZNF577 TFE3 ZNF730 ZNF30 ZNF423 SETBP1 ZNF524 AEBP2 MNX1 ZBTB35 ZNF90 MSANTD3 SOX12 MTERF3 CREB5 PIN1 KLF4 ZNF565 ZNF138 ZNF8 ZFHX2 TCF20 TGIF1 LIN28B ZNF334 TEAD3 ZNF506 REST REL CREB3L2 TSHZ1 ZNF302 GRHL2 ETS1 ZNF586 KDM5B ZNF81 L3MBTL1 FOXN3 EHF STAT5B ZNF618 NFIB ZNF606 ZMAT1 PRDM16 ZNF532 HEY1 ZNF544 JAZF1 CC2D1A ZNF704 ZKSCAN5 ZNF569 IRF6 MECOM SLC2A4RG ZNF43 ZBTB7A ONECUT1 ASH1L ZNF511 KLF11 FOXO1 FOXO3 SREBF2 ZNF891 ZNF148 ZFP1 ZNF667 MSANTD4 SOX5 NEUROD1 ZNF235 ZNF362 ZNF620 ZNF254 ZNF737 ATF2 ZNF827 PRDM4 ZSCAN23 ARID2 CREB3L1 PBX3 ZNF583 GLMP ISL1 LBX2 TEAD2 BCL11B HNF1B ETV1 SCMH1 MEF2C DACH1 CEBPG ZNF346 NR2F6 ZNF69 ZZZ3 AHR ZNF791 ZNF331 ZBTB20 SP100 ZNF165 ZNF385D ZNF594 ZNF337 NKX2-2 MEIS2 ZNF197 ZSCAN2 LCORL ZNF395 SP140L MGA RFX3 NR4A3 TCF7L2 ZNF451 RFX7 ZKSCAN1 GRHL3 ELF4 CDX2 LMX1B MYT1L ARX ZNF407 ZNF608 ZNF782 ZNF322 RELB ZNF510 ZNF629 ZNF785 GTF3A PDX1 PLAGL1 TCF7L1 KLF3 FOXA2 TCF12 ESRRG ZNF814 BCL11A RARB MBD3 PAX4 FOSB TFDP2 BCL6 SP1 PRDM5 PHF20 NFAT5 ZNF853 YBX1 EBF1 IRX1 SALL4 BAZ2B ATF4 IRF1 TSC22D1 ZNF253 RORA KLF5 GLIS3 AKAP8L MYT1 ZNF780B ONECUT3 ZNF625 ZNF883 L3MBTL4 ZNF445 NCOA2 HIF1A ZNF627 RUNX1 ZNF326 MAFG NFIL3 ZNF761 ELK3 ZBTB18 TBX2 MEF2A ZNF23 CEBPB FLYWCH1 AEBP1 MAF GATAD2A EBF3 ZNF251 ONECUT2 ZNF493 JUN STAT6 ZNF85 HIVEP3 ZHX2 NFE2L2 SP4 ZNF71 ATF6 ZNF589 CUX1 ARHGAP35 ZFP90 SMAD5 NR1H3 ZXDC TCF4 ZNF280D HDX ZNF652 ARID3A NPAS2 ZNF621 AHRR ZNF518A ZNF19 HES4 MEIS1 SIM1 YY1 IRX2 ZNF300 PPARG ZNF709 ZNF682 DDIT3 GATAD2B ZNF83 ETV6 MAFF ZSCAN5A ZNF821 ZNF581 MAFK MYRF ZFHX3 DR1 ADNP2 SKIL IRF7 ZNF107 SMAD9 ZNF559 ZNF397 ZNF22 ZNF512B NR2F2 ZNF660 KLF13 TEAD1 THRA ZSCAN26 SOX1 KAT7 ZNF516 ZNF706 FEV KLF6 MLXIPL ZFP30 SMYD3 TSHZ3 ZNF462 RFX2 PHF1 THRB ZNF775 PRDM2 ARNT HMGA2 CASZ1 YBX3 FOXQ1 HMBOX1 ZNF521 ZNF10 CSRNP3 NPAS3 ZNF552 POU6F2 JUND ARNT2 SOX11 ASCL1 NFKB2 SAFB FOXP1 GATA6 ZNF441 MTERF1 ELF1 XBP1 KLF7 CEBPA GTF2I AHCTF1 ZNF280C ZNF786 TSHZ2 ZEB1 ZNF708 TFCP2 ZNF483 ZNF44 ZFY ZNF609 MAFB TP53 ZNF141 ZNF787 ZNF713 RUNX2 FOSL2 ZNF678 CXXC4 PROX1 IRF2 RBPJ UNCX ST18 ZFP37 POU2F1 SALL2 IRX3 ASCL2 ZNF675 FOS TRPS1 ZBTB43 KLF12 ZNF846 ZBED5 ZNF566 GPBP1 BACH1 HES6 MZF1 ZNF93 TET2 ZNF503 RHOXF1 ZNF573 SP110 ZBTB46 ZNF75D ZNF703 RFX6 ZNF789 HMGA1 ZNF195 ADNP INSM1 DMTF1 RARA HIVEP2 ZNF292 ESRRA KLF2 JUNB NME2 HMGN3 ZNF641 ZHX1 KMT2A ZNF154 ZNF236 E2F3 ZNF382 OVOL1 ZNF718 KCMF1 ETS2 PRDM1 ZNF35 BPTF ZNF714 PHF21A ZNF267 PLSCR1 CSRNP1 EBF2 AKNA ZSCAN18 ETV4 ZNF721 HSF2 TET1 NCOA1 POU2F2 IKZF2 MXD1 ZNF568 NR3C2 BHLHE40 DACH2 ERF NFX1 ZFP82 STAT1 NFATC3 RELA NR1H2 ZNF146 RBCK1 SOX9 ZNF540 ZMAT4 ZNF793 SMAD3 MEIS3 ZFP14 NR2C2 CENPX ZNF84 IRF9 ZNF92 NKX6-2 ZNF548 ARID3B HES1 ZSCAN1 DZIP1 ZNF217 ZNF600 ZNF529 BHLHE22 CEBPD PAX6 ZNF711 ZNF587B ELF3 NFIC ZKSCAN7 CARF ZNF124 MAZ

Column: mmc2.csv--cluster
Genes (5): C5 C2 C3 C6 C4A
